Source: Rummagene, which extracts columns of genes from supplementary tables. Genes are given as human symbols even where the study used another organism, and not in the table's order.

Genes (5): AQP1, CASP4, GNE, MCAT, WHRN
Column: 02-0821.nxml--Location
Caption: The **Table**  Demographic and clinical characteristics of 21 patients with history of Sin Nombre virus infectionaNMWACOAZKSMTTXWI

Paper: PMC3322788
